Paper: PMC11077195
Source: Rummagene, which extracts columns of genes from supplementary tables. Genes are given as human symbols even where the study used another organism, and not in the table's order.

Column: FSN3-12-3628.nxml-TABLE_1-No
Genes (7): BAG6, C6orf47, CLIC1, GPANK1, MSH5, PRB3, WHR1
